Paper: PMC8863792
Source: Rummagene, which extracts columns of genes from supplementary tables. Genes are given as human symbols even where the study used another organism, and not in the table's order.

Column: 41598_2022_7124_MOESM1_ESM.xlsx-Table_S1_-_C57_Upstream-Unnamed_1
Caption: growth and proliferation, inflammatory responses, collagen catabolism and regulation of phosphatidylinositol- and ERK1/2-signaling (Table **S1**)  Supplementary Information
Genes (17): APOE, CCR2, CHUK, DNMT3B, GMNN, IFNG, IL13, IL4, KDM1A, NOSTRIN, PSMB11, RHO, SOX1, SOX3, STAT1, TGFB1, TP53

Column: 41598_2022_7124_MOESM1_ESM.xlsx-Table_S2_-_MRL_upstream-Unnamed_1
Caption: growth and proliferation, inflammatory responses, collagen catabolism and regulation of phosphatidylinositol- and ERK1/2-signaling (Table **S1**)  Supplementary Information
Genes (18): CCND1, CDKN1A, CDKN2A, CSF2, E2F1, ERBB2, FOXM1, FOXO3, HDAC1, HGF, NUPR1, PTEN, PTGER2, RB1, TBX2, TCF3, TGFB1, TP53
